Paper: PMC11604704 (part 1 of 3)
Gene lists read by software from the paper's tables and supplementary files (Rummagene). Names were converted to human gene symbols, whatever the organism studied; row order is not kept.

Column: 41467_2024_Article_54749.nxml-Table_1-Protein_Name
Genes (8): RABEP1, ZFYVE9, CALCOCO2, KIFC1, AZI2, GSR, CC2D1A, ZFYVE16

Column: 41467_2024_54749_MOESM5_ESM.xlsx-MS_Exp1-Alternate_ID
Genes (1939): STX7, UBE2I, TRIP13, COXFA4, PSMA7, RPS20, EIF2S2, WDR3, EHBP1L1, SH3BP5L, STK38, TCP1, DGAT1, RAB11B, MED1, ATP5MK, NR3C1, HLA-DRA, BASP1, RPL37A, TNRC6B, MARCKS, NAA10, ETF1, BMX, DYNC1H1, CAT, PLEKHF2, SPART, CYRIB, GTF3C5, PSME3, XRN2, TLN1, RPL22, CCDC88B, RPLP0, MRTFB, KLHDC4, MCMBP, MYO9B, MLEC, RPS10, COPB2, MTCH2, OLA1, SRRM1, PLEK, RRP12, N4BP2, GMPS, PSMB3, ATP5F1A, PPT1, MPST, ANP32B, PRPF31, PKM, ERH, RPS5, KLC1, CEP55, RAB5C, ERAP1, ZBTB11, LZIC, DOP1B, EVL, RAB44, NTPCR, ARHGAP45, HSPD1, RPL13, USP5, SEC13, POLR2B, GFPT1, PPA1, PIK3R4, EIF4B, NARS1, ASF1A, RHOA, DHRS7, DDX39A, MAPK14, MATR3, RNASEL, OTUB1, ECH1, OSBPL8, CPT1A, KIF4A, LCP2, PNPLA6, PSMD12, FEN1, SLC25A11, PSMD3, RPL24, SUGT1, CTSK, TOR4A, PYGL, NADK2, MT-CO2, DDX60L, PPP5C, CTTN, EIF4A1, RPS26, NENF, GFM1, ATG13, EIF2S1, ZNF207, TUBB, PSMC4, GNL3, DDX24, NCAPG, DAXX, ERCC6, KRI1, NFATC2, RIPOR2, PIP5K1A, NRDE2, TBCB, ELP6, KNTC1, SRM, STAT1, RAB11FIP1, GEMIN4, PRDX3, CEP131, SNW1, VPS29, DDX41, REL, BUB3, NOP16, UPF2, TUBA1A, HNRNPAB, YBX1, PIN1, DNMBP, RRM1, TFG, FDPS, THEMIS2, EIF3H, STIM1, MTDH, PFDN2, DDB1, DLST, SPI1, COIL, RPS14, CBL, SGPL1, CHAF1A, CAPN1, EEF1E1, PDAP1, PRKCSH, FMNL3, RPL5, SYK, CORO1B, KHDRBS1, CCT5, BAIAP2L1, WDR12, CORO1A, DNMT1, DENND4A, ARRB2, PSMD13, EIF3D, MPP1, ANXA4, MYO6, PLD1, CREBBP, SERPINB10, ZBTB21, ANXA6, S100A4, SPATS2L, BUD23, GAPVD1, LRCH4, XRCC5, RPS24, EPS15L1, SMAP2, RABL6, RPL27, MOB3A, XPO1, SNTB1, BZW1, C3, HOMER3, STMN1, RPS7, ATP5PD, TAGLN2, PHB1, SCIN, DPP7, KIF14, KIF2A, BID, CTR9, ZNF598, CHAF1B, METTL18, LUC7L3, NOM1, PPIA, SCAMP3, POLD1, MAP4K2, TOP1MT, CPSF7, NUDT5, TANK, PSMB7, EXOC2, PSMG1, ACADM, GRK2, GSDMD, HSPA5, MCM4, COPS2, LYPLA2, ZBTB1, CCDC18, SREK1, TTK, PUF60, SLIRP, MEF2D, POLR2A, SART3, IMPDH2, ABI1, DOCK11, FAF1, APEX1, HAT1, CBX3, FARSA, FRYL, PIK3AP1, CLASP2, LCOR, CCT2, AFDN, CSDE1, SSBP1, ERLIN1, RPS18, MPO, S100A8, CYP51A1, CWC25, NKTR, SON, ASCC3, PSMA3, RBPJ, ATXN10, PAICS, RAD23B, AKR1B1, TOMM20, RPL36, RPL26, CHADL, COLGALT1, NCK1, RPL23, CSTF3, UBE2L3, GNB2, MTPAP, NSUN2, GOLGB1, GLUL, EPRS1, PPP2CA, CARM1, SSR1, PPP3CA, ATP5MG, EPB41L3, IKZF1, EEF1B2, LGALS3, CEP78, SEC62, MYO18A, SEC24C, CKB, HTT, UBE2N, PRSS1, B3GALT6, SACM1L, TPT1, PAPSS1, WASF2, FOXK1, HNRNPK, PICALM, PSME2, SHMT1, PHTF2, SRSF4, HGS, DHX15, MSRA, HK3, SLC25A13, MYBBP1A, IDH2, CAD, TACC3, CDKN2AIP, MCM6, SLMAP, CLTC, SHTN1, TWF2, RIOK1, HDAC4, GPX1, EP300, USP47, ITGAL, S100A11, NLRP3, S100A9, TOMM70, DLG5, ACACA, TP53BP2, LRCH1, SYAP1, THRAP3, STAU1, CCDC6, PLEKHO2, RPS3A, DDX3X, NCF2, PTPN1, CLASP1, CSE1L, OGFR, IDH3A, AP1G1, PEX19, RPL28, RPL30, CCDC47, CD2AP, TRIO, CHD3, NACA, MRPL34, ATP5MF-PTCD1, LPCAT1, UBTF, MEPCE, CHORDC1, RALGAPA2, KIF11, RASSF2, RAB2A, EIF6, ARHGAP1, TES, KRT10, ACSL3, HBA2, PRKCB, VAT1, GCN1, NUFIP2, EGLN1, VAPA, SF3B1, ST13, TMSB10, MSN, ZFYVE16, FLII, XRCC6, CZIB, GPATCH4, PPID, PPP2R2A, CHERP, FNTA, OAT, ELP4, PAFAH1B3, SERPINB1, NEDD9, HNRNPA0, PDIA6, SF1, SEC16A, COASY, RPL11, GPAM, DNAJC9, SQSTM1, HRNR, MDH1, ASNS, TTC1, ALDOA, RPS28, LTA4H, CIAPIN1, CHCHD3, YARS1, MPND, TSN, PIP4K2A, DIAPH1, TIPE1, UBAP1, WAS, PCBP1, AIMP1, EXOC4, IPO7, CCT3, AKAP17A, ZYX, CSNK2A3, VPS4B, ADK, LCP1, FLG, FAR2, NAPA, GPX4, ESYT2, MNDA, ATP6V1C1, HUWE1, AKR7A2, CSNK2A2, MCM7, HNRNPL, H2BC26, HPSE, INPPL1, ATP5PB, CTPS1, EIF3I, AGFG1, DOK3, FMNL1, RPL3, ACADVL, ALDH3A2, HSPA8, LIG1, RPL34, RPL6, HNRNPA1, PRKCD, SH3KBP1, ACAA2, RPL21, MTERF1, S100A6, VDAC2, ANXA11, PLEC, ACAT1, CCPG1, ERP29, DHCR24, INPP5D, ATG2B, ETV6, NCAPH, EEA1, VDAC3, IDH1, ATIC, CPSF6, GPATCH8, RPL13A, AHNAK, ELOC, MCM3, ATP6V1E1, EEF1D, RPL29, PGK1, HLCS, SYNCRIP, FLNB, EPB41, RANBP9, COX5A, CYFIP1, VCP, CDK5RAP2, SLC25A3, TXNDC12, LPXN, NCAPD3, NMT1, CAPZA1, SH3BGRL, CTSZ, GOLGA2, BOLA2-SMG1P6, BCLAF1, PLCG2, YTHDF2, SRSF10, PPM1G, DIAPH2, EIF4G1, SND1, PFDN6, TANC2, SLC16A3, TPP1, EIF2AK2, HDLBP, NEK9, GNG5, RAB27A, ARCN1, MRPL33, PECAM1, PAIP1, DARS1, PARVG, SKA3, SPECC1, IARS2, KARS1, EIF2A, EMD, PLPBP, ENO1, HSPA4, SNX18, RFC3, ANKS1A, SNX1, ANPEP, BRIX1, BOP1, DNAJB1, DECR1, TUFM, RPLP1, RASSF5, TBC1D5, PTBP1, VBP1, GSTP1, SRSF5, CPSF2, ANXA7, SNRNP70, CHD6, SORD, CRKL, COPG2, DHX29, TAOK3, WDR36, RPS27, CBR1, HMGA1, CLIP2, MYO1G, SRPRB, HOXA10, NUMA1, ETHE1, RABEP1, ENAH, HTATSF1, SDHA, PYM1, PPP1CB, MCTS1, DLG1, CA2, WIPI2, USP7, PDCD6, RPL35, EIF2S3, HCFC1, EIF3C, MRPL22, FYB1, TSC2, PA2G4, RPA1, SRRT, ASAP1, RPS9, FBXW11, MPRIP, CDC37, LRBA, NASP, GPS1, SH3BP1, CCT6A, SDCBP, PCNP, KHSRP, COPS4, TXLNG, KDM3B, DOCK10, MYL12A, ANP32E, PLD3, PEBP1, SFPQ, USO1, SUCLG2, ABCE1, RPN1, FRG1, SFXN3, SNRPB2, DSP, ATP6V1B2, NUP214, GIT1, TRAP1, TOE1, BCAT1, AHSA1, SLC25A1, CTSG, RPA3, SART1, ACP1, DNM2, CSNK2B, SACK1H, LRRC59, GLG1, CD44, PSMA5, AFTPH, BRAP, ITPRID2, TMEM183A, LARP7, AGO2, RPS6, PDIA4, OXSR1, SF3B2, AIP, SRP14, HDAC2, APEH, FAM91A1, RCC2, GCC2, GAK, EIF3M, HNRNPA3, UCHL1, LDHB, PCCB, MCCC1, NOP9, PRDX6, HK1, EIF4H, TBC1D2, ADSS2, LRRK2, RNH1, NIPSNAP3A, COPS3, PSMD6, IMMT, SAE1, ALDH9A1, DNAJC7, ACSL1, HINT1, ULK1, DPYSL2, PIP4K2B, TRAF2, RNF214, TRIM28, DOCK7, PHGDH, PABPC1, FUS, EIF3L, GTF2H1, NCAPD2, QDPR, DBR1, TRIM21, NDUFS1, SPCS2, RPS21, PSME1, RPL27A, ABCF2, NOS1AP, PSMD11, HBS1L, RAB7B, DDX18, ARF1, RTN3, AP2S1, XRN1, CAPG, SERPINB8, PSMD8, UBE2E1, DDX47, HNRNPD, AP3M1, DDX46, LASP1, SAMHD1, DEK, UPF1, CHMP2A, HADHA, DTD1, EEFSEC, ELMO1, NDRG1, SMNDC1, SERPINB2, GOT2, MSH6, DDX54, DCTN1, AKAP13, COX6C, GLRX3, RTRAF, C19orf53, AGK, DGKZ, UCHL3, G6PD, FKBP4, CSRP1, DPP3, P4HB, ANXA5, CAMSAP1, SSRP1, SNAP23, MATK, STAM2, IGBP1, ACACB, KEAP1, TXNDC5, EFTUD2, HSPH1, PRKAA1, CLUH, LLPH, MAPRE1, NUCB2, CNP, DRG1, PRMT1, PSMA2, IRAK1, ILF2, ALDH18A1, FADS2, HNRNPF, GTPBP1, PPIL4, ERAL1, CES1, RUVBL2, HSD17B4, RPS12, ABCF3, HMMR, TBL2, SUB1, INF2, RPS23, TECR, KIF5B, PGRMC1, BRD9, SIPA1, NCF4, MAP2K3, PARP1, UTP23, LAT2, H1-0, TMSB4X, EIF5, PTPN13, NFXL1, NUDC, CNOT1, BPNT1, AIF1, STT3B, FASN, ATG7, RNPS1, BCAP31, CS, PPP1R12A, MYL6, C11orf98, TBK1, RACK1, LRCH3, VARS1, APBB1IP, H4C1, STT3A, AGTPBP1, OGT, PRPS1, CIP2A, RANGAP1, RPS19, RNPEP, DYSF, U2AF1, BCAR1, HARS1, IQGAP1, TNIP1, NT5C2, ADD1, TSNAX, PPP1R7, LDHA, ADRM1, UPF3A, MYO1C, PDHA1, ARHGAP26, GART, SLC3A2, PSMD4, SWAP70, TSC1, RRP1, COPA, CKAP4, HYOU1, PPP2R1A, EML4, MTREX, HMGCS1, WWOX, PRDX1, RPS16, CYLD, ASPM, AKAP9, MED26, TPI1, BANF1, FAM133B, HADH, NF2, EIF5A, SHMT2, IPO9, ARHGAP30, JPH1, PYCARD, RPS3, METAP2, CALM1, PGM1, EHD1, CKAP5, HNRNPU, ITSN1, OSBPL11, PPIF, ACTN4, VPS25, CHMP4B, NBN, CRYBG1, EIF3F, TMCO1, GMDS, MDN1, MAP4K5, EBP, HMGN1, PSMC1, ACTR3, SCYL2, MRPS12, ARPC2, MRE11, GRWD1, RPL10, CBLB, KPNA2, SMC2, VPS39, CORO1C, JAK1, DNAJC13, MAP4, RPS13, SRRM2, LONP1, PAFAH1B2, COX7A2, COMT, PSMC3, BCCIP, HCLS1, NCOA4, TIPRL, BAG3, CAP1, NIBAN2, STAU2, PPA2, SNX2, NUDCD1, UBQLN1, SLC25A24, CBX1, CSTB, TOP1, ARHGAP25, EIF3J, TIMM50, GOLGA3, HMGB1, ICAM3, RBBP6, RASA2, TRPM7, PRKAG1, KANK2, RNPC3, RAB7A, VPS35, MTMR1, TMA16, ZNF407, CENPE, DCD, ILF3, ZC3HAV1, GTPBP6, ABCF1, RPL23A, DKC1, NFKBIE, GOLGA4, SRP54, DOCK6, SURF4, LUC7L2, SRPK1, POP1, CWF19L2, COPE, VAV1, CFL1, MID1IP1, PNP, TOR1AIP1, AIFM1, GEMIN5, HEATR5B, PLCB2, PUM1, TRA2B, LRRC8C, RPL14, PDHB, TMED4, SNX6, NEDD1, DDRGK1, SRSF11, NF1, ZNF236, PPIP5K2, DOCK8, FKBP8, MCM2, RPS29, JMJD1C, UTP20, RPLP2, RPS4X, SRSF6, DCAF7, APOBR, SNAP29, RPSA, TMED10, TKT, ANP32A, RBM25, SKP1, NCOR1, SEC23B, KPNA4, RALBP1, BAX, PGAM5, MRPS5, STIP1, FARSB, CORO7-PAM16, REPS2, SRP68, HACD3, CEP350, ECT2, SNX27, HEBP2, GGA3, TIAL1, NRBF2, MYL1, PARK7, HSP90AB1, XPOT, MIB1, WIPF1, EXOC1, IPO5, DICER1, MKI67, UBA2, RPL12, MLH1, TFRC, SNX9, EHBP1, ELF1, GSPT1, CBFB, VASP, ATP1B3, DOCK2, CMPK1, USP14, ZC3H18, MTA2, ERO1A, CALCOCO2, SFXN1, ARFIP1, MCU, MAN2B1, HNRNPDL, VDAC1, NCK2, NCKAP1L, PSMD14, CNOT3, DBNL, ALOX5AP, CTSD, TNS3, TRIM38, MCM5, CDV3, TPD52, LARP1, NPLOC4, PSMB1, NUP155, BTK, UBE2M, ECHS1, SEC24B, TAOK1, MICU1, EXOSC6, ITPR2, C1QBP, TRIM71, NOP2, CYBA, FMNL2, ATP5PO, RPL18A, DVL3, EIF3G, ACLY, GSK3B, OPA1, PLEKHA2, PSMB5, SEC61B, IGF2R, PLIN3, BUB1B, ARHGDIB, MYO5A, AP2B1, COPB1, DOK2, SPOUT1, RNF213, PRPF8, BCR, TXNRD1, RAPGEF6, UGGT1, GMFG, ATP1A1, GIGYF2, USP15, DTX3L, SACK1D, WDR55, PRPF19, PPIB, ELOA, PES1, LMAN2, E2F8, RCN2, FKBP1A, PFAS, SBF1, CEP170, PLK1, SSR4, HELZ, PTK2B, FIP1L1, CCNL2, MAP4K4, NEDD8, N4BP1, NNT, PCCA, SNRPF, U2AF2, RASAL3, PTPN11, HSBP1, DDX20, CHCHD2, TXNIP, TPP2, SNRPD1, IL16, NDUFAB1, TXN, RPS15A, LRPAP1, KIAA0930, GRPEL1, TRMT10C, LIMD1, SH3GL1, IVD, OGG1, HNRNPUL2, GSN, ZNF672, RPN2, ERI1, CYB5A, SVIL, IRF2BP2, DPM1, WDR70, RPAP3, VAMP8, MACROH2A1, ALMS1, SMC4, PKN1, PMPCA, EPG5, BRD2, WASHC2C, TTLL12, DNAJC3, RRM2, CLIC1, ARFGAP3, COTL1, BDH1, DDOST, MELK, TBL3, XIRP2, DDX1, NAV2, H1-5, SRGAP2, NDUFB10, PSPC1, CYB5R3, EIF3K, PLA2G4A, RPL37, PDS5B, NAA15, TOMM40, GLOD4, GLUD1, SMC3, OSTF1, BIN2, STK10, CDK12, PSD4, KPNA6, ARFGAP1, LMAN1, PRKDC, ATG3, RPL32, RO60, ARRB1, WDR44, LPL, ISOC2, KIF2C, ABCD3, TMED2, PSMD7, TARDBP, HNRNPUL1, LGALS1, SYTL1, CYCS, MTRR, RBM42, RUFY1, PTMA, ITGB2, ATP6V1A, CABLES1, ZCCHC17, AHR, PTGES3, JUP, FBL, DENND3, AZI2, COPG1, PRMT5, PCNA, NUMB, H1-4, PDHX, ILKAP, DDX6, VCPIP1, GSTO1, HAUS6, BAG6, TBCA, LSM8, ABHD14B, KIFC1, FUBP3, STAT2, PREX1, DVL2, CPSF3, GOLGA5, KRT86, FERMT3, EIF4A3, DDX27, MYO1B, TDRD7, PPP6R3, RPL7, DBI, TAOK2, HIRIP3, SRSF1, NDUFS3, CRK, PDXK, RALY, ARL1, HNRNPM, AURKB, RRP1B, GAS7, CEP97, CCT4, UBA1, EIF3B, RPL31, IRAK3, STAMBP, DHX9, PAFAH1B1, GORASP2, IST1, LRPPRC, SPECC1L, AHCY, ATAD3A, SLC25A5, RPS15, PCYT1A, PNKD, GSR, NPEPPS, TXLNA, ARAP1, MAT2A, ERC1, USP8, RPS11, DEF6, SET, PCNT, FHOD1, PSMD2, RAB11FIP5, XIAP, RCSD1, ACAP1, RPL10A, RBM39, CC2D1A, DYNC1LI1, SCP2, SPTAN1, DCXR, EPS15, CLPB, CLTB, TMEM109, ELP3, LAP3, RTCB, XPNPEP1, AVIL, DSG1, PHB2, TPM3, OXCT1, MAGED2, RPL36AL, SCAF1, STOML2, SMN2, HYPK, HMGN2, RBMXL2, AP3D1, GYG1, MICU2, GGH, RABGAP1L, IGF2BP2, JPT1, AAK1, PRKCI, ARAF, MYO1F, RRS1, NSFL1C, PFDN5, CCT8, TCOF1, TRIP11, AP3B1, LANCL2, ATRX, DYNC1I2, PSMC2, ATP5PF, ELAVL1, STXBP2, FXR1, GDI2, CSK, H1-10, ACTB, KNOP1, DDX5, NAP1L1, AK2, GLO1, STK4, RPL19, SCRIB, SYNJ1, BAZ2B, SQOR, SMARCC1, SEC61A1, HNRNPLL, HDAC5, PSMC6, DNM1L, ROCK2, LARS1, CYBB, KIF15, UNC45A, NHERF1, PELO, PTPA, EEF1G, PRDX2, DPY30, UQCRB, TRIM14, ARHGEF1, HDGFL2, TK1, PCMT1, SEC23IP, RB1, GIT2, TYK2, PAK1IP1, EIF1AX, DCTN4, ACBD3, MCTP2, FAF2, RCN1, TMX1, ACAD9, PFN1, CELF2, MTSS1, RIN3, VPS50, CPNE1, ERP44, NME2, UGP2, ALB, COPS5, EIF3A, RTN4, CANX, SUPT16H, ACTR2, RAP1A, NUCB1, ME2, RICTOR, RUVBL1, EFHD2, GPHN, PALM2AKAP2, UQCRC1, FNBP1, CCAR2, SPAG9, CNN2, TSG101, ETFA, DNAJC1, RPL35A, DGKE, FTSJ3, POR, ARF6, PDLIM7, HEXA, SF3A3, PDIA3, FAM111A, PRDX5, UPF3B, SRP72, ABR, TIMM44, HADHB, SIGLEC14, TMED7-TICAM2, EWSR1, OTUD4, CCDC50, RFC2, YWHAZ, ARHGDIA, CAPRIN1, OFD1, PRRC2C, CAND1, LSP1, TFAM, PTPN6, HSPA9, IRS2, NONO, CLTA, FKBP3, RANBP1, KPNB1, NUCKS1, ESYT1, SRP9, PXN, PRPF38B, CAST, PSMB6, DTYMK, NIFK, RANBP2, AURKA, ARL6IP4, GET3, NMD3, HGF, PSMC5, LBR, C2CD5, RPL39, CACYBP, HK2, NAT10, PDIA5, TBC1D1, UACA, GOT1, EPB41L5, ARHGAP17, AP2A1, PREP, ARPC4, CCNT1, DBN1, MCCC2, SF3B3, ATXN2L, CCT7, FH, SPTBN1, HERC2, NSF, NOP56, EXOC5, ACO2, FCHO1, TMOD3, SLK, PDCD5, USP10, CHD2, SYNRG, H2AZ2, ARHGEF11, DCTPP1, RARS1, ANKRD17, BACH1, RPL9, WDFY4, SLC25A12, TOMM22, GANAB, ARHGAP4, CALR, RAB6A, CDC42, GOLGA8N, IKBKE, TSR1, RFLNB, NEK6, SNX33, PTPN23, SNRPD2, HAUS5, SSB, PGAM1, PRG2, CTCF, CLC, RSRC2, RTF1, TBC1D10B, ZFYVE9, MUC13, TUBGCP3, LMNB2, TPR, UQCRFS1, ADH5, RPL15, RAC2, MTMR10, HIP1R, HSPE1, SPCS3, SMAD3, ITSN2, GAPDH, HSD17B10, DUT, UBAP2, NUDT21, FNDC3B, RPF2, BPI, COPZ1, UBAP2L, PURA, TALDO1, PSMD1, SOD1, NRDC, ARHGEF10L, SHC1, GMIP, PHRF1, UBE2V2, RPS27A, MTMR12, DNAJC21, C1orf35, H3C1, IKBKG, HNRNPH1, LACTB, RPS6KA3, TBC1D8, PRP4K, CARHSP1, POLRMT, HMGB3, SPN, EPCAM, UQCRC2, NSUN5, SURF6, RECQL, CARS1, FDFT1, PXK, SRSF3, DACH1, ARGLU1, ZNF106, HCK, SPAG5, PC, SRSF7, RPL18, SH3BGRL3, NUP93, DNAJC8, MACF1, ZPR1, RIPK2, CIRSR, GAB2, MAVS, ZMYM1, RPL8, SEC31A, LPCAT2, FAM107B, NUP88, STAT3, CNDP2, PPP6R1, MRPS15, WDR1, IARS1, KTN1, RALA, SERPINH1, LYZ, MSH2, GTF3C3, HP1BP3, RPS25, PRRC2A, IRAG2, RSU1, HLA-DRB1, RALB, ASF1B, PCBD2, ANXA1, PITPNB, UTRN, PGD, CAPZB, IFIT5, DHRS9, SREK1IP1, MDH2, PLD4, RBM3, ETFB, ACAP2, ATG101, SEC22B, PSMA6, HSP90B1, SRSF2, UBE2K, RPL17-C18orf32, GPI, EIF3E, ARPC5, TNPO1, PDLIM1, ARL8B, EPX, YTHDF1, NHP2, G3BP1, NUCLEOLIN, TRIM25, AP2M1, CDK5RAP3, DCTN2, AKAP1, EDC4, ALDOC, MYH9, EEF2, RASGRP4, GBE1, ITGAM, HDGF, PPP1R14B, CPD, NHSL2, LSM6, FSCN1, COX5B, RRBP1, BSG, SBNO1, PRKAB1, UCHL5, RBM4B, RASAL2, NFKB1, NPM1, ECI1, H2AC18, IDE, RPL38, GRB2, HMGB2, PGM2, S100A12, CNPY3, PSMA4, TPD52L2, CAB39, NKAP, RAB10, SUMO2, LRRFIP1, CAPNS1, LSM3, PACSIN2, RB1CC1, NCF1, NOP58, PPP1R18, LUZP1, AMOTL1, TXNL1, RPL4, GYS1, AARS1, ACTL6A, CLINT1, CD74, PTPRC, PGRMC2, MRPL24, MTHFD1, ARHGEF2, SRI, PSMD9, EIF4G2, ESD, PAK2, NAP1L4, RAN, MYCBP2, DNAJA2, LMNB1, HLA-A, VCL, MAP7D1, FRY, ADD3, RSBN1L, ACOT7, PRPF40A, AIMP2, RHOG, POLR1F, ATP5F1B, ARPC3, FAM111B, CAMK2D, RANBP3, CDC5L, SDAD1, ARPC1B, GLRX, RPS2, SGO2, PAPOLA, SF3A1, EIF5B, PSMA1, KRT1, PCM1, RPL7A, PFKP, GNAI2, PRR11, SERBP1, DCP1A, DDX21, SNRNP200, HNRNPR, TMEM33, FABP5, PDCL3, SMC1A, PDCD4, PRCP, PIP4K2C, PSMB2, ACTR1A, ITPR1, HEXB, TARS1, GTF2I, U2SURP, ACAT2, HNRNPH3, FAU, PPIG, WARS1, STRAP, KIF20B, TSFM, PRAM1, HNRNPC, HNRNPA2B1, BTF3, ATP5F1C, RBBP7, PSMB8, HSD17B11, COX4I1, PFKL, SH2D3C, GTF3C1, RSBN1, CLNS1A, PSMB4, ERCC6L, RPS8, RAB21, TMPO, ATP2A2, DNAJA1, MAP4K1, MIF, KRT9, C2CD2L, CALU, MAP2K1, CTSC, TCEA1, EDF1, PTPN12, ARHGEF40, GRK6, RSRC1, EEF1A1, RBM8A, TOP2B, USP9X, DNAJB11, AP3S1, ANXA2, LYAR, JPT2, ARHGEF6
